Paper: PMC4738181
Gene lists read by software from the paper's tables and supplementary files (Rummagene). Names were converted to human gene symbols, whatever the organism studied; row order is not kept.

Column: v1.xml-Table_1-Genename
Genes (5): EZR OLA1 XRCC5 XRCC6 YBX1
